Paper: PMC3476447
Gene lists read by software from the paper's tables and supplementary files (Rummagene). Names were converted to human gene symbols, whatever the organism studied; row order is not kept.

Column: 1756-0500-5-248.nxml--Gene
Caption: of KRT19 and CCND1 were correlated with ESR1 expression in the Caucasian population (Table **4**)  Genes previously associated with estrogen signallingGeneBCL2CCND1GATA3IGFBP2IL6STKRT19MUC1SERPINE1ARHSPB1SERPINA3STC2
Genes (20): AR BCL2 CCND1 CDKN1A CDKN1B CDKN2A CLDN7 DLC1 ERBB2 ESR1 GATA3 HSPB1 IGFBP2 IL6ST KRT19 MUC1 PGR SERPINA3 SERPINE1 STC2

Column: 1756-0500-5-248.nxml--Unnamed_0
Genes (12): AR BCL2 CCND1 GATA3 HSPB1 IGFBP2 IL6ST KRT19 MUC1 SERPINA3 SERPINE1 STC2
